Paper: PMC11286765 (part 7 of 8)
Gene lists read by software from the paper's tables and supplementary files (Rummagene). Names were converted to human gene symbols, whatever the organism studied; row order is not kept.

Column: 41598_2024_68109_MOESM2_ESM.xlsx-Spatial_Clusters-Unnamed_1
Genes (201): MT1F, KANK4, EEF2, CFTR, TPRN, PKHD1, CITED4, CUZD1, CTRC, SFRP5, EDF1, SLC39A5, GRB14, FITM1, NTRK2, ARHGDIG, SERPINA3, MYLK2, NOSIP, RBPJL, AQP8, F11, GRPR, KLK1, PCBD1, FKBP11, DEFB1, PAIP2B, C6, TMEM97, PHGDH, PLIN5, FAM3B, GCAT, BCAT1, AKAP7, MT1X, SYCN, NRCAM, ERICH5, AGPAT2, IGFBP2, MSRB1, GRB10, KLF15, FXYD2, DMD, SLC39A14, TMED10, PDCD4, CELA3A, ABAT, PABPC4, SLC1A2, CLPS, TC2N, GATM, BSPRY, P4HA2, PHYHIPL, CLDN3, SYBU, DNAJB9, FLRT2, ATP2A3, FGFRL1, NUCB2, ITPRID2, SLC3A1, ACADL, ONECUT1, SERPING1, FBXO2, KCNJ5, SEC11C, PNLIP, SLC38A5, FAM174B, PDIA2, CELA2B, RHOBTB3, ERP27, ALDH1L2, SLC22A31, RARRES2, CAMK2N2, ALB, RBP1, EIF4EBP1, SLC4A4, IGFN1, ZDHHC2, RAP1GAP, DTNA, CRAT, SLC30A2, ATP1A1, TCEA3, GMNN, XBP1, ABCC6, KIRREL2, SLC38A3, NRG4, MTUS1, AZGP1, IDH2, GALNT2, LGALS2, NR5A2, NEURL1, TKT, TMEM52, MT1E, HPN, KCNJ16, ANPEP, CEL, SH3YL1, LMO3, KIF1A, GPHA2, SLC16A10, MAT1A, RPH3AL, IFT20, TENT5C, PRDX4, SCAMP5, LPAR3, IL22RA1, NPNT, HDLBP, IMPA2, SLC43A1, PODXL, PDGFA, SERPINI2, NPHS1, GPT2, EPHX2, SLC41A1, PTF1A, INSR, STXBP6, PGGHG, PTP4A3, CPB1, DPEP1, PAK3, SLC39A8, PRSS1, REG1B, CLPSL1, CPA1, P4HB, RNF186, BHLHA15, AMBP, SORBS2, SLC16A12, LRIG1, ELAPOR1, ALKAL2, SPINK1, AQP1, REG1A, KCNJ15, BACE1, CIRBP, CLU, PM20D1, ATRNL1, ACAT1, HOMER2, FAM240C, RNASE1, RAB3D, CTRL, GP2, SERPINA6, CXCL12, BRSK2, TRIM50, GAMT, KCNK3, SEL1L, MKNK1, CERS4, RAB26, SSR4, AOX1, CPA2, EPB41L4B, MT1G, PBLD, PNLIPRP1, ERO1B, PLA2G1B, PBX1, MAOA

Column: 41598_2024_68109_MOESM2_ESM.xlsx-Spatial_Clusters-Unnamed_2
Genes (200): SCD, CTSD, TCF21, PTPRC, ANXA1, GRINA, ICAM1, EFHD2, PLXND1, APOE, LGALS4, JPT1, PSMA7, ECM1, S100A4, ANXA5, LAMA3, LAMB3, RUNX1, TNFRSF21, PALM2AKAP2, SERF1A, GPBAR1, FCGRT, MYADM, NPIPB13, FAP, CAPG, CD63, CRIP1, C11orf96, COTL1, CTSK, EMP3, EMC10, INF2, VIM, C1QC, ANGPTL2, LAMC2, S100A16, MARCKSL1, TRIM29, PARK7, VASP, LAPTM5, S100A14, HLA-DPA1, CTSZ, LTBP2, ADAMTS12, COL7A1, PLAT, HLA-DQA1, IFI30, COL3A1, MIA, ARPC4, AP2S1, BGN, LMNA, CDK4, LYZ, EHBP1L1, MMP2, PLAUR, CST3, GRK2, MMP3, BIRC3, TMEM54, B2M, LSP1, RARRES1, IDS, LGALS1, ETS1, AGT, SAT1, C1QB, NQO1, RHOG, CTSC, TYROBP, CXCL5, LGALS3BP, COL1A2, TGM2, MCL1, SQSTM1, AXL, HLA-DMA, MMP14, GRN, ITGA3, CYGB, GSTP1, CD74, GEM, DRAP1, BST2, SRGN, GUK1, MXRA8, EPHA2, GREM1, CTSB, CTHRC1, KLK11, COL6A2, COL6A1, ALDH2, RCN3, TPP1, PODN, CST1, S100A11, TIMP1, GPRC5A, MICAL2, AREG, PSAP, COL6A3, CXCR4, COL1A1, ARPC1B, LTB, ANTXR1, SPINT2, FLNA, MYH9, C19orf33, EMILIN1, COL4A2, COX6B1, HLA-E, PRRC2C, STEAP1, TAGLN2, TNFRSF12A, ACTR3, SULF1, FKBP10, CCL20, ITGB4, COL4A1, IFI16, ID1, F2R, S100B, TFF1, HPGD, ARHGDIA, POSTN, G0S2, CSF2RA, SOCS3, MT2A, FXYD3, CAPZB, KLK10, IL1RN, PTGDS, TMPRSS4, MFSD1, IFI6, PDPN, CORO1A, CTSE, ARHGDIB, ARL4C, AEBP1, HLA-B, IL2RG, TSPAN1, ENO1, RAB5IF, CD276, IGFBP4, IFI27, TYMP, PDGFRB, ANXA2, NDUFS6, YWHAH, GPNMB, HNRNPUL1, TTYH3, ARPC2, HAND2, HSD11B1, SPON2, ARPC5, PLEC, DPYSL2, C1R, ZFP36, S100A6, HLA-DRA, CIITA

Column: 41598_2024_68109_MOESM2_ESM.xlsx-Spatial_Clusters-Unnamed_3
Genes (201): DEFB1, BICC1, HABP2, EPAS1, FGFR3, PRSS1, TRPV6, CLU, SERPINF1, CCNL2, KCNJ16, MLLT6, SLC3A1, FXYD2, ZNF93, SRPX, COL27A1, PLVAP, CEBPD, ZCCHC24, IFITM2, C7, CTRC, REG1A, SERPING1, PIK3R3, NTRK2, RHOBTB3, SFRP4, CELA3A, C3, PRRC2B, CXCL12, ENG, BOC, ERP27, BCAM, CSF1, PTGIS, REG1B, GAS6, CLDN3, SYNPO, CUZD1, PKHD1, CAVIN2, IL6ST, SOD3, FLRT2, CRIP2, APOD, SVEP1, BEX3, CRP, PTK2, NFIB, CFH, MCF2L, RBP1, NR5A2, NR2F2, C1S, C2orf72, ADAMTSL2, CLPS, MGP, EPHA3, ADAMTS10, GP2, CPA2, CPA1, CPE, COL18A1, EGR1, ARHGEF40, CRISPLD2, JCHAIN, C6, PBX1, COL15A1, OLFM1, RASD1, C4BPA, ALDH1A3, ERICH5, KLK1, CEL, NPNT, GUCY1A1, TNS1, PDGFRA, PLA2G1B, CFTR, GUCY1A2, ANPEP, PDIA2, TNS2, HOMER2, HSPG2, CYP4V2, CIRBP, MUC6, SCN7A, DPT, KCNJ15, ZNF506, SGCE, ADORA1, ITIH5, DZIP1, NOSTRIN, TFPI2, SLC4A4, C1R, ZBTB16, NGFR, LAMA5, CYBRD1, CD81, GATM, SFRP5, NEURL3, AGFG2, NDRG2, INS, MT1F, AQP1, CCDC80, LCN2, SYNGR1, NRP1, CFI, WWC1, ERO1B, DCN, ACSS1, PDCD4, SELENOP, SORBS2, ADAMTS1, FXYD6, SPNS2, PTP4A3, TLE2, ANXA9, LTBP3, VWA1, KIFC3, PNLIPRP1, ANXA4, CITED4, CPB1, TCEA3, FBLN1, PGF, THBS4, MT1E, MT1X, FARP1, RBPMS, MFAP4, PNLIP, GPRC5B, SPINK1, DDIT4, DDX17, ALKAL2, CELA2B, NEURL1, ADAMTS4, MT1G, RBPJL, ADAMTS9, NEURL1B, AKAP7, SERPINA3, OGN, LRRC75B, ONECUT1, AMBP, GC, SH3YL1, MT2A, EPCIP, MEIS1, IGFBP7, CGNL1, HEYL, CXCL2, SPARCL1, CTRL, A2M, SYCN, SPRY1, LAMB1, PIGR, MXRA7, KIF12, COLEC11, SYNE2, TNXB

Column: 41598_2024_68109_MOESM2_ESM.xlsx-Spatial_Clusters-Unnamed_4
Genes (201): MTUS1, PLA2G1B, TCEA3, FGFR1, DSP, CLPS, PGM1, CFI, ERICH5, ZDHHC2, GALNT2, C7, FAM3B, XBP1, AOX1, SCN9A, PGGHG, THBS4, GRB10, TMEM52, ANXA9, RACK1, PNLIPRP1, MAGI1, CTRL, SLC7A2, ATP2A3, SEC11C, LGALS2, KIF12, NRCAM, CITED4, CXCL2, PTP4A3, GAMT, CD44, RAB3IP, DEPP1, SCTR, PODXL, CELA2B, CFTR, SCD5, IGFN1, GDPD5, PHGDH, SLC39A5, HPN, AKAP7, CPA1, PAIP2B, MEIS1, INSR, SLC38A3, CGNL1, ALKAL2, OLFM1, IMPA2, SYCN, HOMER2, INS, GP2, NPNT, SFRP5, TKT, C6, CXCL12, IGFBP2, P4HB, CPB1, DCDC2, GRB14, MT1G, IL22RA1, GPT2, TPRN, PTF1A, ACSS1, CELA3A, CEL, NFIB, VAV2, HEYL, NUCB2, RBPJL, SLC16A12, CFB, PKHD1, CLMN, REG1B, RARRES2, AMBP, COQ8A, HDLBP, SEL1L, RNASE1, VWA1, EEF2, ERO1B, TRPV6, KIFC3, SHC2, BACE1, LRIG1, CERS4, STXBP6, AZGP1, GATM, TC2N, IDH2, BHLHA15, BCAT1, FLRT2, MT1X, SERPINA3, SLC4A4, RHOBTB3, REG1A, SPINK1, ARHGDIG, DTNA, CTRC, KIRREL2, RBP1, KANK4, LMO3, UBD, FXYD2, CLU, ERP27, CUZD1, SLC22A31, FGFRL1, NR5A2, RAP1GAP, GPRC5B, NEURL3, TMEM97, PBX1, PDIA2, TLE2, SSR4, PNLIP, NEURL1, DPEP1, SERPINI2, KCNJ15, ACAT1, AQP8, ACADL, MT1F, PRSS1, ANPEP, ABCA5, SOD2, PDCD4, KCNK3, FAM174B, EIF4EBP1, KIF1A, TP53INP1, ENTREP2, NTN4, ALDH3A2, SLC38A5, EPB41L4B, C3, SYBU, SLC39A14, DEFB1, AQP1, CPA2, BRSK2, KLK1, ALB, CIRBP, PBLD, PABPC4, TFPI2, ACSM3, ONECUT1, KCNJ16, AGPAT2, PDGFD, PDGFA, NPHS1, PLIN5, ELAPOR1, SLC43A1, RPH3AL, SLC30A2, SLC39A8, BICC1, SH3YL1, CLDN3, SERPING1, PCMTD1, F11, PLVAP, SORBS2, MT1E

Column: 41598_2024_68109_MOESM2_ESM.xlsx-Spatial_Clusters-Unnamed_5
Genes (197): EFEMP1, ITGB5, PDLIM7, ZFP36, DCN, CCDC80, MGP, CLIC4, IL7R, COL6A2, TAGLN, NRP2, TPM2, MXRA7, UBE2E2, ATP10A, TIMP1, ANXA1, ACTA2, CYBRD1, PALLD, ITGA11, CST3, AEBP1, NNMT, ELN, PKDCC, LAMA4, LUM, FSTL1, IGFBP7, ID3, MMP11, COL5A1, RUNX1, VASH1, GEM, AXL, ANKH, TGFB1, MXRA8, GGT5, PTPRC, LGALS1, MMP14, POSTN, MT2A, NBL1, TNFAIP3, HLA-DRA, LOXL1, ZYX, CALD1, CXCL14, THY1, SERF1A, PRSS23, FBN1, SERPINE1, INMT, FLNA, CYP1B1, IGFBP5, ITGB1, EGR2, PRRX1, MFAP2, ITGBL1, CIITA, SKIL, LAPTM5, FMOD, UACA, SPON2, INHBA, BGN, PTMS, ISM1, OLFML2B, PXDN, FAP, HSPG2, RGS1, ARHGDIB, FKBP10, HOPX, LRRC32, PDLIM4, ARL4C, CTNNB1, COL8A1, MEGF6, THBS1, ARPC1B, CDH11, TIMP3, LBH, PDLIM3, FNDC1, GADD45B, SPARC, MICAL2, CD74, MCL1, APOD, HLA-DPA1, C11orf96, CCN2, CTSZ, C1S, JUNB, SEPTIN11, COL4A2, COL16A1, COL10A1, COL6A3, ZEB2, COL8A2, TMEM200A, MYH9, KIAA0930, CMTM3, PLAU, SFRP4, COL6A1, PLXDC2, COL1A2, MYLK, IFI30, ZFP36L2, PRELP, STRA6, THBS2, CERCAM, LXN, GXYLT2, SH3PXD2A, LTBP2, MATN3, COL4A1, HMCN1, PLXNC1, MYL9, WIPF1, FBLN2, ISLR, CST1, CTHRC1, ADAMTS2, CTSB, PLEKHO1, COL5A2, GREM1, CTSK, DPYSL3, SULF1, IGFBP4, ADAMTS12, HTRA1, SRGN, EMILIN1, CRIP1, CCN1, COL1A1, STK17B, IDS, PDGFRB, PTGIS, COL11A1, PMP22, CXCR4, VIM, SEMA3C, CAVIN1, TPM4, ANTXR1, FN1, C1R, IGFBP3, PHLDB1, CD99, B2M, ENC1, PGC, TSC22D3, VCAN, COL3A1, SPSB1, CNN2, ENTPD1, MFGE8, ANO1, PEA15, SFRP2, RAB31, TIMP2, MYADM

Column: 41598_2024_68109_MOESM2_ESM.xlsx-Spatial_Clusters-Unnamed_6
Genes (201): GSTP1, LSR, PDZK1IP1, CD151, EPCAM, ABHD2, SCD, JUP, AHCYL2, TNFAIP2, SLC26A9, SDC4, MSLN, VSIG2, LAD1, RAB4B, SLC6A14, DHCR24, ALDOB, LRP10, PSMC4, ADGRG7, KCNK1, S100A6, EPS8L1, LYZ, GPR35, CEACAM5, EFHD2, AGRN, ARPC1B, CD82, EPS8L3, IL1RN, MMP28, MUC1, SDC1, AREG, TM4SF1, ATP1B1, C19orf33, TSPAN1, ARPC2, FUT2, AGR2, CDC42EP5, TMBIM6, EPHA2, PERP, KRT23, IFI27, SYT8, CCL20, CEACAM1, TMBIM1, GPX2, PKP3, WDR1, ANXA2, CDHR5, PLXNB2, TNS4, CDHR2, KLK10, ITGB6, KRT7, INF2, MYH14, PAQR8, IFI6, MBOAT7, MARCKSL1, SLC44A4, LAMB3, ST14, CD63, SLC9A3, HS3ST1, SRD5A3, MLPH, RAB11FIP1, PRR13, ARL14, CST1, SLC2A1, CBLC, GSDMB, PTPRF, PLEC, CDH3, NQO1, FA2H, PROM2, TMEM54, PCDH1, ITPR3, CGN, ATP10B, PNPLA2, KLF5, CYSTM1, LAMA3, TFF3, INAVA, TMPRSS4, KLK6, VNN1, MNMIP1, S100A11, EHBP1L1, BAIAP2L1, FCGRT, CLDN4, SGPP2, PLAUR, ITGA3, TSPAN3, MST1R, VILL, BACE2, PHGR1, COL17A1, CAPN8, FXYD3, TAGLN2, MMP11, ITGA2, SPINT2, HSP90AA1, KLK7, MIA, BIRC3, LGALS3, RNF128, JPT1, ADAM9, CEP170B, MUC13, CTSE, EZR, LIF, CST3, GJB3, CXCL5, LGALS3BP, CDH1, CAMK2N1, CAPN2, SLPI, GPRC5A, GCNT3, S100A10, TINAGL1, ENO1, S100A14, OCIAD2, MAL2, SERINC2, LGALS4, TM4SF4, ITGB4, TRPM4, RASAL1, IL2RG, NHSL3, CSTB, RAB5IF, LLGL2, PON2, SERPINA1, CYP3A5, ANXA3, RNASET2, MGAT4B, ECM1, KLK11, FUT3, HPGD, USH1C, SLC37A1, INPP4B, XDH, TFF1, TRIM31, PGD, PTTG1IP, ID1, RAB25, HEPH, TSPAN8, S100P, LAMC2, TNFRSF21, TCIM, MUC5B, PHLDA2, TRIM29, S100A16, VASP, APLP2, PSMB2

Column: 41598_2024_68109_MOESM2_ESM.xlsx-Spatial_Clusters-Unnamed_7
Genes (201): CTSE, TCIM, NR1I2, SLC9A3, SPINT2, CEACAM1, RASAL1, LGALS3BP, NSD3, FXYD3, MGAT4B, CLDN4, MAL2, LAMC2, PDZK1IP1, ADAM9, SERPINB6, TSC22D1, ITGA2, ADGRG7, CCL20, ANXA10, ITGB6, TFF2, DNM2, CDH1, KLF5, GSTP1, CSTB, AK4, EPS8L1, EPS8L3, CAPN5, FABP1, WFDC2, TMBIM6, TTYH3, MARCKSL1, HSP90AA1, FAM3D, CAPN8, BACE2, TRPM4, TMEM165, ANXA2, SLC40A1, SERPINA1, LIF, S100A10, SEMA4B, VNN1, TNFAIP2, GSDMB, MIF, HS3ST1, EPPK1, RHBDL2, CLDN18, LAMB3, PCSK6, EPHA2, TMC5, ERO1A, BPIFB1, NPC1L1, OCIAD2, TSPAN3, RAPGEFL1, SRD5A3, KLK10, ITGB4, INAVA, CLIC3, ID1, GCNT3, PLEC, TFF1, BHLHE40, RNF128, TPD52, IGFBP3, IER3, VASP, MXD1, SDC4, RNASET2, DDR1, PTPRF, LGALS4, EZR, PRR13, MYH14, TRIM31, POF1B, GPX2, NHSL3, MLPH, ELF3, PTTG1IP, ST14, NQO1, PITX1, CAMK2N1, KRT23, GPRC5A, APLP2, BAIAP2L1, PRSS22, PERP, TNFRSF21, CXCL17, EPCAM, EIF6, CYP2S1, CGN, TM4SF4, RAB11FIP1, LSR, C6orf132, ATP1B1, PKP3, SLC44A4, FUT3, TMPRSS4, KCNE3, TMC4, PLAUR, ERBB3, CD55, S100A11, TMEM54, AHCYL2, TFF3, CDH3, CD24, FUT2, MGLL, CD151, KRT7, FN1, ADM, S100A6, TAGLN2, ERBB2, TFRC, USH1C, SLPI, ARHGAP26, ALDOB, LGALS3, TRIM29, MUC1, HMGCS2, SERINC2, TSPAN1, IL1RN, MNMIP1, SMIM24, CYP3A5, PLBD1, AGR2, TINAGL1, ENO1, PHGR1, SERPINB1, ITGA3, PPDPF, OLFM4, SLC2A1, JUP, VSIG2, ABHD2, CYSTM1, RHOB, SYT8, CDC42EP5, S100P, ZMYND8, CEACAM5, SLC26A9, SDC1, HEPH, ATP10B, ABHD17C, ARL14, TMBIM1, SH3RF2, C19orf33, MUC13, TM4SF1, SCD, MUC5B, IFI27, FDFT1, TSPAN8, INPP4B, INF2, LYZ, KLK11, PCDH1, MIA

Column: 41598_2024_68109_MOESM2_ESM.xlsx-Spatial_Clusters-Unnamed_8
Genes (201): VASP, FCGRT, CMTM3, AP2S1, FLNA, YWHAH, ZYX, VCAN, PLEC, ARPC5, MIF, LIMS1, TSPO, LAPTM5, EMP3, ARPC2, PLK3, SERPINA1, IGFBP3, MMP12, MARCO, MYADM, CORO1C, C19orf33, MICAL2, G0S2, GREM1, ARPC1B, MSR1, NPIPB13, SCD, LSP1, PEA15, COL10A1, ALOX5AP, TREM1, SAT1, LAMC2, SERINC2, MACROH2A1, C1QA, BCL2A1, FPR3, LITAF, RAB31, THBS2, EFHD2, CEACAM5, SIGLEC1, ZFP36, OAZ1, TIMP2, LYZ, RGCC, TAGLN, CD68, MFGE8, INHBA, S100A10, ACP5, SLC43A3, IFI30, FBP1, FCER1G, EMILIN2, APOC1, IFI6, GPNMB, ENO1, S100A4, SLC16A3, MYL9, GM2A, SPI1, CD14, COXFA4L3, HLA-B, NUPR1, MMP11, ADM, CSTB, CTHRC1, MMP19, LGALS3, CTSE, CAPZB, TGFBI, CTSS, S100A6, SLC17A9, UPP1, ALOX5, TFRC, VIM, TFF2, COLGALT1, PLD3, TPM4, CD55, S100A8, TMPRSS4, CTSZ, PLAUR, APOE, LGALS1, MMP14, SULF1, C1QB, RAB5IF, ACTR3, AQP9, GPX4, S100A11, LGMN, COL17A1, ITGAX, PDLIM7, SPP1, LAMP1, CYBB, COL1A1, CCL18, CTSL, MRC1, HS3ST1, IFNGR2, TSPAN1, NCF2, LPL, ITGB2, ERO1A, SRGN, TFF1, CTSB, FN1, CST1, GRN, LIPA, CTSA, RAC2, SLC15A3, SLC11A1, LAMB3, TNFRSF21, MOB1A, ATP6V0D1, VAMP8, ATF5, ANXA2, PLAU, COL1A2, ATP6V1B2, RNASET2, ANXA1, TYMP, C5AR1, POSTN, IL1RN, ARHGDIB, COTL1, S100A9, CD52, PGD, CXCL5, GLUL, ITGAM, ANXA5, TNFAIP2, TYROBP, APLP2, CALM1, MCEMP1, VSIG4, PSAP, WDR1, IL4I1, TAGLN2, CD63, CXCL8, IFI27, OLR1, CRIP1, TFF3, OSCAR, CTSD, SERPINE1, SLC2A1, QKI, TREM2, ARPC4, ACTA2, PLXDC2, GPRC5A, INF2, MXD1, TRIM29, CCL20, B2M, SRD5A3, LAIR1, CAPG

Column: 41598_2024_68109_MOESM2_ESM.xlsx-Spatial_Clusters-Unnamed_9
Genes (200): MYL9, STING1, C1QB, NR4A1, FXYD3, CAPZB, FCGBP, PLEC, PTGIR, RUNX1, MAP1B, CTSB, COL4A1, COL7A1, IFI27, ADAMTS2, CYGB, CTSZ, F2R, JPT1, PRRC2C, ECM1, TIMP1, MIA, BST2, PODN, TPM2, CST3, SERPINE1, DKK3, ADAMTS12, TGFB1, CDC42EP5, ARPC1B, IL2RG, APOC1, HAND2, TMEM204, LGALS1, EFHD2, PLAUR, TNFRSF11B, PDGFRB, MFAP4, COL3A1, PLXND1, ANTXR1, FAM3D, TBX2, SELENOM, SFRP2, PLAT, CNN2, FCGRT, ITGB1, CD63, ANO1, EHD2, DCN, AXL, SPARC, TIMP3, MMP2, MARCKSL1, MYADM, TIMP2, CSF2RB, LGALS3BP, COL4A2, CTSD, TYROBP, LMNA, ENG, TSPAN8, CDKN1A, TPM4, GGT5, ANGPTL2, PARK7, TAGLN2, CCN2, ARPC2, TAGLN, ID3, SULF1, TFF3, LAMB3, HNRNPUL1, IRAG1, S100A4, CAPZA2, AGR2, LAMA4, C1R, CSGALNACT2, PDLIM7, TRIM29, DCBLD1, FBN1, EPHA2, BSG, CCL23, FSTL1, LUM, ITGA1, LGALS4, S100P, SSC5D, MUC5B, C11orf96, PCOLCE, MUC13, IGFBP7, GEM, NQO1, FMOD, MMP14, VNN1, GREM1, MFGE8, LTBP2, TFF2, LBH, COL5A2, SZRD1, ENO1, MXRA8, CCN1, MMP11, PEA15, SERF1A, CTSC, CALM1, COL1A1, COL6A2, GPBAR1, TFF1, ACTA2, FKBP10, MMP19, CTSE, YWHAH, GUK1, CTHRC1, AEBP1, CRISPLD2, SERPINF1, TGFBI, FLNA, ITGB4, PHLDB1, VIM, APOE, BGN, POSTN, HEPH, ETS1, SPON2, ITM2B, MYH9, IGFBP4, GSN, CRACD, FILIP1L, LTBP4, CST1, TMPRSS4, S100A16, LOXL1, LTBP1, INHBA, SPIB, COL6A3, KLK10, PDPN, HOXB3, CDH11, CALD1, CAVIN1, PALLD, COL16A1, AGT, STOM, PALM2AKAP2, SMTN, COL1A2, S100A6, ID1, FN1, THBS2, C19orf33, PTMS, MICAL2, CCL20, COL5A1, INF2, LYZ, LAPTM5, CAVIN3, EMILIN1

Column: 41598_2024_68109_MOESM2_ESM.xlsx-Spatial_Clusters-Unnamed_10
Genes (193): C7, TXNIP, IGFBP6, HLA-E, PGC, LHFPL6, GALNT4, CD302, NKX6-2, ANXA1, CP, LYZ, POU2AF1, SHH, TM9SF3, JUN, IFITM2, CPXM2, DUOX2, CRIM1, DUSP1, SCN7A, SLC9A4, IER3, CFH, MTARC2, NPIPB13, DPT, MAT2A, FERMT1, NT5DC2, ORM1, HEYL, TM4SF5, HSPG2, MGP, KCNE3, NPIPB3, H2BC5, ADD3, GPX2, NFIB, EGR1, COLGALT2, FMO5, UQCC5, RGS5, DYNC2H1, C11orf96, IRF1, DCN, ANXA10, CHPT1, CEBPD, MLPH, PLA2G10, MUC5AC, NNMT, CLSTN3, NISCH, THBS4, JAG1, SMOC2, PTGIS, MUC4, TNXB, ZFP36, KLF4, KLF9, SVEP1, ADIRF, MCL1, SPARCL1, F5, CXCL17, GPC3, LEPR, RHOB, ADH1C, FBLN2, SERPINF1, NFKBIZ, CDCA7, CLDN2, LTBP3, ITGB6, SLC38A2, MSMB, FER1L6, JCHAIN, OGN, SLIT3, PROM1, BTG2, RSRP1, CYBRD1, TMC5, JUNB, PRELP, C3, ENC1, TNNC1, FBLN5, PKDCC, ABTB1, ELF3, AHNAK, PFKFB3, DDX17, TSC22D3, GLUL, SYTL5, SUMF2, PDGFRA, GADD45B, WNT2B, MAX, GASK1A, SELENOP, TSPAN8, SOCS3, DUOXA2, MUCL3, GOLM1, HAS1, FUT9, CCN2, SULT1E1, VSIG1, PODN, IER2, PIGR, BCL6, CLU, TIMP1, CXCL2, CLIC3, CTNNAL1, GSN, COL14A1, S100P, NTN4, CRISPLD2, SERPINA3, MYC, EPHB3, CPA6, THY1, CA2, CHRDL1, GPX3, A4GNT, APOD, LUC7L3, CCDC80, EMP1, EEIG1, ADGRD1, SERPING1, CXCL3, BHLHE40, MUC6, MZB1, SELENBP1, INMT, WBP1L, NPDC1, C1S, ZFP36L2, TCN1, ADAM28, IGFBP7, MDM4, RGS16, EFEMP1, NFKBIA, EPHA3, MFAP4, SERF1A, CFTR, KCNJ15, A2M, ADAMTSL2, C1R, C6, ABLIM1, FBLN1, NFIX, SFRP4, LCN2, SYNE2, ST6GAL1, OLFM4

Column: 41598_2024_68109_MOESM2_ESM.xlsx-Spatial_Clusters-Unnamed_11
Genes (195): COL14A1, CPB1, CPE, CAVIN1, HOPX, GXYLT2, COL12A1, COL5A1, CTRC, AEBP1, CTHRC1, HSPG2, SERPINE1, PNLIP, CXCR4, COL1A2, COL4A1, SH3PXD2A, MFGE8, SPON2, ANKH, ITGB5, COL16A1, CXCL14, COL3A1, EGR2, MARVELD1, COL6A3, IL1R1, CCN2, MYH10, NUPR1, CNN2, FLNA, REG1A, POSTN, DKK3, LGALS1, SNAI2, NCOR2, CTSB, PLA2G1B, DPYSL3, EMILIN1, MXRA7, TSC22D3, FN1, KLK1, REG1B, IGFBP5, FKBP10, CYP1B1, TPM4, TIMP3, LBH, EVL, VIM, TPM2, CALD1, CNN3, ZFP36L2, MFAP5, SPSB1, FBLN2, IFNGR2, GGT5, CLPS, CORIN, ACTA2, C1R, GAS6, PDLIM2, PRSS23, CERCAM, JCHAIN, SELENOM, SFRP1, PALLD, A2M, TAGLN, MGP, DCN, TIMP1, INS, ARL4C, LIMS2, OLFML2B, SFRP4, COL8A1, GADD45B, STMN2, COL6A2, GP2, IKZF1, GATM, CPXM2, ANTXR1, ALDH1B1, PKDCC, CTRL, CNN1, CMTM3, FBN1, CST1, THBS4, CCN1, CELA2B, SKIL, CTIF, PTGIS, ATP8B2, LOXL1, IL7R, FSTL1, PLXDC2, THBS2, COL4A2, THY1, LAPTM5, SPARC, ITGA11, PDLIM3, ENC1, SEMA3C, HLA-DPA1, CUZD1, PPP1R14A, LUM, IGFBP3, CCDC80, MXRA8, LRRC32, PDLIM7, CEL, CD99, HLA-DRA, WIPF1, CDH11, SULF1, THBS1, COL5A2, ELN, CLIC4, IRAG1, SMOC2, PRELP, LAMA4, CPA1, SERPINE2, EFEMP1, COL1A1, INHBA, INMT, SFRP2, MEGF6, SERPINF1, ARPC1B, NBL1, SYNPO2, RUNX1, ITGBL1, GREM1, PRRX1, COL11A1, MYL9, IGFBP7, PHLDB1, SMAD7, MATN3, APOE, LHFPL6, ISLR, PRSS1, MYLK, PMP22, C1orf198, VCAN, SYCN, NNMT, CELA3A, FNDC1, ADAMTS2, BGN, GLIS2, CPA2, LOX, WNT2, PEA15, TIMP2, PNLIPRP1, LTBP2, RGS1, FCGR2A, ITGB1, COL10A1

Column: 41598_2024_68109_MOESM2_ESM.xlsx-Spatial_Clusters-Unnamed_12
Genes (191): REG1B, GAMT, C5AR1, MS4A7, CD99, GATM, SFRP1, DCN, DPYSL3, CXCR4, LUM, CTRL, SERPINF1, FPR3, COL11A1, FNDC1, SYCN, PMP22, CLPS, APOD, MT1G, ADAM12, INHBA, IMPA2, OLR1, SFRP4, NBL1, EFEMP1, THBS1, THEMIS2, HOMER2, CALD1, SSR4, PLXDC2, LAPTM5, FSTL3, TMEM97, COL1A2, PDCD4, AIF1, CTHRC1, REG1A, LOX, CYP1B1, APOE, ANPEP, FCGR2B, OLFML2B, FMNL1, HLA-DRA, CCN1, SERPINA3, KLK1, PNRC1, FAM3B, KCTD12, SERPINI2, HLA-DMB, SLC4A4, HCLS1, INAFM2, TPM2, CPB1, IGFBP2, ACTA2, EGR3, PNLIP, COL10A1, COL1A1, MAP3K8, FBLN2, ERP27, RBPJL, IL10RA, LAIR1, CXCL14, WNT2, PALLD, CCN2, CCDC80, GP2, RASSF4, CPXM2, CPA1, SPARC, COL16A1, CSF1R, TREM2, ISLR, COL5A2, CELA3A, SULF1, SH3PXD2A, CSF3R, CLIC4, JCHAIN, INS, ANKH, PRSS1, THBS2, FSTL1, CD86, IL1R1, HAMP, GPNMB, MXRA7, MYL9, SERPINE1, ALOX5, COL5A1, EGR2, GADD45B, CD37, TCEA3, IGFBP5, RBP1, AQP8, SGK1, DPEP1, IGFBP7, C1QB, QKI, AEBP1, CPA2, HLA-DPA1, VASH1, CUZD1, THBS4, CPE, TYROBP, APOC1, CIITA, ITGA11, MATN3, NPC2, JDP2, CPVL, RGS1, SEL1L, IGF1, CELA2B, FBN1, FCGR2A, CERCAM, PADI2, MGP, TSC22D3, CNN1, PNLIPRP1, CTRC, CSF2RA, FN1, VIM, CDH11, SLC38A5, VCAN, SFRP2, SPINK1, SMOC2, COL8A1, PSAP, DERL3, CMTM3, TM6SF1, CEL, PDIA2, IGFBP3, NR5A2, COL3A1, GLUL, TAGLN, COL12A1, PLA2G1B, PRSS23, BHLHA15, RGS16, MFAP5, XBP1, SPI1, CD74, CFTR, CLEC7A, PTGIS, RARRES2, ITGAX, TIMP3, C3, HLA-DQA1, GXYLT2, TIMP2, POSTN

Column: 41598_2024_68109_MOESM2_ESM.xlsx-Spatial_Clusters-Unnamed_13
Genes (201): THSD4, CCL28, PNLIPRP1, CLPS, BICC1, HIPK2, FAIM, CHMP3, KCNJ16, CEL, C6, FBXO21, FGFR2, CLU, ANPEP, CYP4V2, ERICH5, SERPINA3, H2BC5, DPEP1, RPH3AL, TMEM97, LYPD6, SLC4A4, RBP1, NHERF1, APOD, DUOXA2, PROM1, SEMA3B, XBP1, PFKFB3, DDIT4, CFI, ELAPOR1, LRRC75B, PDCD4, CXCL2, NFKBIZ, MEIS2, ANXA9, CIRBP, PGCKA1, OBSL1, JADE1, C2orf72, MT1G, NR3C2, ALKAL2, CUZD1, PDZK1IP1, SCNN1A, PKHD1, SYNGR1, KIF12, SLC22A31, GC, RBPJL, MUCL3, SFRP5, PALM3, CCDC198, SPNS2, WDR72, GATM, C7, TLE2, CATSPERB, MAOA, SLC44A2, PRICKLE4, PGGHG, ABCB1, MUC3A, ABCC3, SPINK1, ONECUT2, FRAS1, SYCN, NR5A2, PAQR7, ITLN1, CRISP3, SLC4A7, ATP1A1, ATP13A4, HABP2, HEXB, ALB, MUC1, IMPA2, PLXNB1, SLC15A2, LYPD6B, MT1E, MT1X, NPNT, VWA2, NPDC1, GALNT4, SHB, CELA2B, LAPTM4B, CFB, TRPV6, MTARC2, PNLIP, ACSS1, EEF2, PTCH1, GAMT, LCN2, PFDN5, RACK1, FXYD2, PDGFD, GPRC5B, PPP2R2B, INSR, TMC5, GP2, BHLHA15, PRXL2B, KLK1, FAM3B, SLC6A20, FGFR3, SCTR, CTRC, PBLD, EPS8L2, FOLR1, ELF3, GSTM3, KRTCAP3, C3, CPA2, ONECUT1, LRIG1, UNC5CL, LZTS3, MUC6, PIGR, CITED4, TC2N, RGL3, PRSS1, CPA1, SORBS2, COMTD1, RARRES2, TCEA3, CFTR, GOLM1, PPL, LETMD1, AJUBA, DUOX2, AKR1C1, ATP5IF1, WWC1, RAB3IP, SYNE2, CELA3A, NKX6-2, HOMER2, SLC19A3, MTUS1, SYBU, CRP, MAST4, NTN4, PLA2G1B, HNF1B, RAP1GAP, ERP27, NFIB, ADH1C, HPN, REG1B, A4GNT, BMP2, MPP3, AQP1, MYRF, VWA1, PDIA2, CPB1, FLRT3, CTRL, REG1A, ANXA4, TNNC1, SH3YL1, KCNJ15, SERPING1, CCNI, SNAP25, DEFB1, ALDH3A2, MT1F

Column: 41598_2024_68109_MOESM2_ESM.xlsx-Spatial_Clusters-Unnamed_14
Genes (200): SDC4, TSPAN1, PRR13, SERINC2, RAB25, S100P, MLPH, EPS8L3, TTYH3, RAPGEFL1, GALNT3, HS3ST1, CHMP2A, S100A6, RASAL1, PCDH1, SEMA4B, EPCAM, MIA, PTPN12, PERP, IL1RN, PLXNB2, TMED9, FAM3D, CDH3, LAMB3, JUP, TFF1, PLEC, LSR, CYP3A5, PRSS8, PKP3, EPS8L1, CSTB, PON2, ABHD2, NPIPB13, S100A11, MGAT4B, FA2H, ERBB2, TM4SF1, EPHA2, CREB3L1, IFI27, SLC17A9, CAPN8, FCGBP, CAPN5, ATP1B1, APLP2, LGALS4, PHGR1, CEACAM1, ADGRG7, ST14, TRPM4, PDZK1IP1, SRD5A3, ID1, TMPRSS4, GPX4, ITGB4, RAB5IF, TFF3, JPT1, ASAP2, VNN1, TSPAN3, SERPINB6, ITPR3, CLDN18, CCL20, CYP2S1, LAD1, DDR1, VSIG2, SGPP2, ICA1, SDC1, GCNT3, CTSE, NHSL3, MYRF, INF2, TFRC, CAMK2N1, FCGRT, ERBB3, CDC42EP5, CDHR2, PAQR8, FXYD3, RNASET2, XDH, SLPI, BACE2, ENO1, MSLN, ERO1A, VASP, ATP10B, KLF5, GSDMB, EFNB1, PRSS22, MNMIP1, SLC37A1, GPX2, LYZ, TSPO, AGR2, CDH1, SBNO2, EFHD2, CLDN4, ELF3, ARL14, SLC44A4, CLDN7, BSG, TAGLN2, TMEM165, IL2RG, CGN, NR1I2, CBLC, COX6B1, PSD4, PDIA4, ZG16B, MYO6, MYH14, SLC9A3, INAVA, LGALS3BP, TMBIM1, ITGA3, CEP170B, TRAF4, BAIAP2L1, SLC26A9, AQP5, CD82, CD63, TMC5, RNF128, TRIM29, SLC2A1, MUC5B, SRSF11, SH3RF2, SPINT2, B3GNT3, S100A14, INPP4B, C19orf33, CYSTM1, SYT8, GMDS, TNFRSF21, HEPH, MST1R, SERPINA1, TSPAN8, HMGCS2, KLK11, PPDPF, ARHGAP26, POF1B, TMEM54, RAB11FIP1, SERF1A, KCNK1, USH1C, LGALS3, GJB3, MUC1, FUT2, SLC39A4, MUC13, CYTH2, S100A10, MARCKSL1, TPD52, KRT7, ALDOB, NPSR1, GPRC5A, PTPRF, TFF2, NQO1, KLK10, TINAGL1, AMN, MAL2, TMBIM6, FER1L6

Column: 41598_2024_68109_MOESM2_ESM.xlsx-Spatial_Clusters-Unnamed_15
Genes (196): CD3D, HLA-E, LIMD2, TGM2, IL16, COTL1, TNFAIP3, GPBAR1, CTSZ, CD19, TSC22D3, AEBP1, BANK1, COLEC11, VIM, NIBAN3, C3, CD81, TIGIT, C11orf96, CD74, ARHGAP9, G0S2, FOLR2, ARHGAP45, CLSTN3, CD79A, TIMP1, ITGA4, NLRP1, SAMHD1, MPEG1, CD53, LCK, F13A1, CCDC88B, CYTIP, C7, LGALS1, SOD2, FLNA, CDC42SE1, LAPTM5, PARK7, ARHGDIB, COL6A3, PRKCB, H2BC5, PREX1, CTSK, DLL1, PTPRC, FBLN5, ACAP1, CD96, ATM, FGD3, EMILIN1, EVL, SMAP2, SPOCK2, HLA-DRA, MDM4, TBC1D10C, TNXB, HCLS1, FCGRT, CH25H, CLEC2D, TMC8, CXCR4, NDE1, CD4, PTGDS, RASGRP2, CD3E, STK17B, CCR4, GPSM3, CORO1A, TXNIP, RNF213, LGALS4, ARHGAP4, GPX3, STOM, SEPTIN1, CSK, RARRES1, PPP1R18, CBLB, BIRC3, DUSP2, SSH2, LYZ, MMP2, EMP3, SELENOP, FLT3LG, PSMB4, KLF9, HLA-F, UCP2, C1S, TAP1, ABI3BP, B2M, LAMTOR4, COL6A1, RACK1, SKAP1, ADAMTS1, DGKA, PIK3IP1, CD6, PDGFRB, ITGB2, SERPINF1, SASH3, CD37, TMEM176A, HLA-DPA1, MFAP4, KDM2B, IL7R, FNBP1, GMFG, SPARCL1, JAK3, ETS1, AGT, LCP1, FYB1, COL6A2, RAC2, SMCHD1, MMP14, ZFP36, WIPF1, C1R, LSP1, SQSTM1, ZC3HAV1, GRINA, PDGFRA, BGN, CHRDL2, ARHGAP25, HLA-B, FBLN1, ARHGEF1, SEPTIN6, NCOR2, IGFBP4, GRK2, FCRL1, SCPEP1, ZFP36L2, SOCS3, MS4A1, CCL5, INPP5D, CXCL12, TCF7, SIPA1, MT2A, MBNL1, MCL1, IFI16, CCL19, PKD2, GREM1, ZEB2, TNFSF14, GPX4, IKZF1, TRIM22, CD52, PODN, FCMR, CRISPLD2, NPIPB13, TAPBP, CIITA, SERF1A, LTB, CCR7, CEBPD, SELL, WDFY4, RIPOR2, AKNA, C12orf57, SELENOM, FRZB, QSOX1

Column: 41598_2024_68109_MOESM2_ESM.xlsx-Spatial_Clusters-Unnamed_16
Genes (201): SH3YL1, CPA1, TSPYL2, PRSS1, CCL28, ONECUT1, GATM, HOMER2, SYCN, BCAM, TOX3, NRP1, ERICH5, CEL, SLC3A1, MYRF, CXCL2, FBLN1, CITED4, BICC1, SLC12A7, MGAM2, C6, LRRC75B, PDZK1, MYOM1, MTMR12, TNS1, ASRGL1, DDX17, SLC15A1, ADRA2A, NR5A2, OCLN, ADH1C, CLIC5, SOX6, LDLR, SCTR, LYPD6B, LAMA5, KRT7, FRAS1, SFRP5, KIF12, ADAMTSL2, GOLPH3, CYP3A5, PRKG1, NFKBIZ, CRIP2, UGT2A3, PIGR, PBX1, PLPP2, TCEA3, CLDN3, AGT, C2orf72, KLF5, SHC2, CELA2B, PARD6B, ZFTA, FLRT2, FGFR2, TDRP, RBP1, PMEPA1, NR4A1, HNF1B, PNLIPRP1, RASEF, DEFB1, MUC6, FOSB, GOLM1, RHOB, SPINT1, PPL, HYAL2, CLPS, INS, SYNE2, PLA2G1B, SLC2A2, ZNF506, RBPMS, WDR72, ANPEP, IL6ST, NTN4, KCNJ15, CIRBP, NOSTRIN, SLC4A4, EXOC4, ARHGEF16, CCNL2, RGS2, MTUS1, AKAP7, PLXNB1, MT1E, SLC6A20, ALDH3A2, C7, NFIB, MUC20, MAGI1, APCDD1, REG1A, TRPV6, IER2, AQP1, EGR1, LGALS2, PTK2, PGGHG, CTRC, REG1B, ADIRF, RIPK4, SACK1G, SERPING1, MFAP4, AFDN, SYT8, NHERF1, NR3C2, ANAPC16, NRARP, GAMT, SPNS2, ONECUT2, GCNT3, HIP1R, CRISP2, CLU, ANXA4, CHKA, WDR6, TLE2, PNLIP, C12orf75, LCN2, AQP3, FHIT, PAMR1, TMEM98, TC2N, SGK1, TUSC3, TFPI2, RAP1GAP, EPB41L4A, FOLR1, DUSP1, SH3BGRL2, DDIT4, GP2, MUC3A, FXYD2, MYC, ARRDC2, COLEC11, CFTR, ABCC3, DSEL, GC, TMC5, CHST4, TM4SF4, CLMN, CFH, ELF3, MYO15B, SEMA3B, F5, RHEX, HHEX, HABP2, GPRC5B, SHB, PFKFB3, CCDC198, FGFR3, MUC5B, CPB1, ARHGEF40, MUC1, PKHD1, CRP, PGCKA1, CELA3A, KCNK5, CPA2, ATP1A1, KCNJ16, LLGL2, CRISP3

Column: 41598_2024_68109_MOESM3_ESM.xlsx-Sheet1-M1_Signature
Genes (9): IRF5, NOS2, IL23A, SOCS3, IL12A, CMKLR1, IL12B, IL1B, TNF

Column: 41598_2024_68109_MOESM3_ESM.xlsx-Sheet1-M2_Signature
Genes (7): CSF1R, MRC1, CD163, MS4A4A, ARG1, CD68, IL10

Column: 41598_2024_68109_MOESM3_ESM.xlsx-Sheet1-Pro-Tumor_Cytokines
Genes (7): TGFB2, TGFB1, IL6, IL10, IL22, TGFB3, MIF

Column: 41598_2024_68109_MOESM3_ESM.xlsx-Sheet1-TGFB_Signaling
Genes (85): ACVR1C, MAPK3, SMURF2, BMP8A, PPP2CB, RHOA, NOG, INHBE, BMP2, BMP6, SMAD1, PPP2R1B, PPP2CA, ZFYVE16, GDF5, TFDP1, INHBC, FST, TGFB1, PPP2R1A, SMURF1, TNF, TGFBR1, ID2, TGFBR2, RBL2, NODAL, ID1, BMPR2, SMAD9, SMAD3, INHBA, THBS1, CUL1, LEFTY2, THBS3, SP1, BMP5, RPS6KB2, EP300, PITX2, LTBP1, CDKN2B, RBX1, ACVR2B, DCN, BMP4, MYC, ACVRL1, SMAD4, ROCK1, GDF7, THBS2, CREBBP, E2F4, BMPR1A, SMAD5, INHBB, ACVR1, AMH, AMHR2, MAPK1, ROCK2, BMP8B, BMP7, SKP1, COMP, RBL1, E2F5, SMAD6, TGFB2, IFNG, THBS4, ZFYVE9, LEFTY1, GDF6, BMPR1B, ACVR2A, SMAD2, ID4, ID3, TGFB3, CHRD, RPS6KB1, SMAD7

Column: 41598_2024_68109_MOESM3_ESM.xlsx-Sheet1-Matrix_Remodeling
Genes (12): LOX, PLOD2, MMP1, MMP9, ADAMTS5, MMP7, MMP2, MMP12, MMP11, ADAMTS4, MMP3, CA9

Column: 41598_2024_68109_MOESM3_ESM.xlsx-Sheet1-Matrix
Genes (15): COL3A1, COL5A1, VTN, LGALS7, COL1A2, COL1A1, LGALS9, FN1, LAMC2, TNC, COL4A1, ELN, COL11A1, LAMB3, LAMA3

Column: 41598_2024_68109_MOESM3_ESM.xlsx-Sheet1-Hypoxia
Genes (8): P4HA1, LDHA, NDRG1, MXI1, VEGFA, SLC2A1, DDIT4, PGK1

Column: 41598_2024_68109_MOESM3_ESM.xlsx-Sheet1-Proteoglycans
Genes (26): MMP2, DCN, COMP, VKORC1, CLEC11A, PLAT, ANXA2, C1QTNF3, LGALS1, GPC1, PLXDC2, SDC2, COL1A2, CD99, FZD1, PLAU, ITGB5, COL1A1, THBS2, SEMA3C, ACTB, SDC1, FN1, GREM1, LRP1, LUM

Column: 41598_2024_68109_MOESM3_ESM.xlsx-Sheet1-Epithelial_Mesenchymal_Transition
Genes (108): GPX7, PLOD2, ITGB5, MMP2, LRRC15, LOXL2, DPYSL3, MEST, PFN2, TAGLN, SDC1, ELN, THBS2, TIMP3, NOTCH2, MFAP5, CDH2, MYL9, PDLIM4, THY1, VCAN, TNFRSF12A, MXRA5, ITGAV, MMP14, BGN, EFEMP2, PLOD1, NID2, LUM, THBS1, FAP, BASP1, GAS1, SERPINE2, NTM, ADAM12, SERPINH1, NNMT, LRP1, GREM1, SPARC, COL11A1, FLNA, FSTL1, PDGFRB, GPC1, LAMA2, PCOLCE, COL12A1, CADM1, TPM2, FBN1, SFRP4, FBLN1, TIMP1, FMOD, WNT5A, DAB2, COL8A2, CAPG, COL1A1, CTHRC1, SERPINE1, COL1A2, PPIB, PMP22, DCN, LOXL1, CDH11, INHBA, WIPF1, PTHLH, TGFBI, IL32, SPOCK1, CALU, FBLN2, FN1, BMP1, COL3A1, COLGALT1, EMP3, COL6A3, LGALS1, ECM1, TPM4, SGCD, POSTN, PLAUR, GJA1, IGFBP3, COL6A2, PRRX1, COL5A1, ITGB1, MATN3, EDIL3, ACTA2, COL7A1, CALD1, TPM1, HTRA1, GLIPR1, COMP, LOX, COL16A1, COL5A2

Column: 41598_2024_68109_MOESM3_ESM.xlsx-Sheet1-HIF-1_Signaling
Genes (100): PIK3R2, PIK3CA, VHL, MAPK3, CDKN1B, NOS2, SLC2A1, LDHA, AKT1, NOS3, ARNT, PLCG1, FLT1, IL6, PLCG2, VEGFA, EDN1, MAP2K1, IFNGR2, ALDOA, EP300, RPS6, PGK1, TLR4, PIK3CD, ANGPT1, IGF1, HMOX1, EIF4E, MAPK1, PIK3CB, MKNK1, ANGPT2, MKNK2, PIK3R1, CAMK2B, PFKFB3, INS, STAT3, MAP2K2, ENO4, PIK3R3, SERPINE1, CYBB, AKT2, HK3, EGLN3, CUL2, IGF1R, PDHA1, MTOR, HKDC1, ENO1, EIF4EBP1, TIMP1, TEK, PRKCB, PFKL, IL6R, NPPA, ENO2, EIF4E1B, CAMK2A, CAMK2G, RBX1, RPS6KB2, PRKCG, GAPDH, TF, INSR, PDK1, IFNGR1, BCL2, CREBBP, IFNG, PRKCA, LTBR, ELOB, ERBB2, EGLN2, ELOC, HIF1A, EIF4E2, EGF, PDHA2, ENO3, HK2, ANGPT4, EGLN1, PDHB, NFKB1, HK1, EGFR, EPO, AKT3, RELA, CDKN1A, TFRC, RPS6KB1, CAMK2D

Column: 41598_2024_68109_MOESM3_ESM.xlsx-Sheet1-mTORC1_Signaling
Genes (200): PSMC6, HSP90B1, PNO1, NFYC, CTH, ARPC5L, IMMT, AK4, VLDLR, P4HA1, SDF2L1, PPA1, TUBG1, ELOVL5, GMPS, MCM4, RIT1, TXNRD1, TPI1, YKT6, NHERF1, HSPE1, SLC7A5, SKAP2, PSMD12, LGMN, HSPD1, SSR1, PFKL, TBK1, SORD, NUP205, HMGCR, BCAT1, STIP1, G6PD, PSMG1, EDEM1, RDH11, NUPR1, GOT1, GLRX, DHFR, GCLC, FKBP2, SERP1, MTHFD2, SLC7A11, TES, PPP1R15A, TRIB3, SLC1A4, PLK1, MAP2K3, UBE2D3, PSMC2, TOMM40, CDKN1A, GTF2H1, RRP9, GGA2, SERPINH1, RPN1, SQSTM1, MCM2, CD9, TMEM97, SLC6A6, SEC11A, PSAT1, HSPA4, SRD5A1, COPS5, PLOD2, MTHFD2L, RPA1, RAB1A, IDI1, DDIT4, BUB1, ERO1A, CFP, TUBA4A, HSPA5, IGFBP5, PSMC4, HSPA9, NMT1, UCHL5, CYB5B, GSK3B, PNP, PIK3R3, STC1, NAMPT, CALR, CCT6A, PSME3, UFM1, GPI, ADD3, FDXR, PSMD13, PRDX1, TFRC, ABCF2, CTSC, PPIA, DDIT3, HPRT1, PITPNB, ELOVL6, FADS1, ATP2A2, ATP5MC1, DAPP1, PDAP1, DHCR7, SLC1A5, DHCR24, AURKA, QDPR, PDK1, SLA, HMGCS1, ACSL3, CACYBP, PGM1, ACTR2, ENO1, CCNG1, ME1, ACLY, ACTR3, FGL2, LDLR, IFRD1, SLC2A3, CORO1A, SCD, ALDOA, FADS2, IFI30, HK2, PHGDH, MLLT11, IDH1, SLC37A4, PSMD14, INSIG1, CANX, CYP51A1, XBP1, PSMA4, RRM2, ITGB2, ASNS, LDHA, EPRS1, SLC2A1, SQLE, NUFIP1, NFIL3, GLA, BTG2, PSPH, GAPDH, SHMT2, STARD4, ETF1, PSMA3, WARS1, ADIPOR2, DDX39A, ATP6V1D, SYTL2, HMBS, NFKBIB, EIF2S2, CXCR4, ACACA, EBP, GSR, CDC25A, GBE1, SC5D, PGK1, POLR3G, TM7SF2, EGLN3, M6PR, NIBAN1, EEF1E1, CCNF, LTA4H, USO1, TCEA1, BHLHE40, PSMB5, UNG
